Paper: PMC6110912
Gene lists read by software from the paper's tables and supplementary files (Rummagene). Names were converted to human gene symbols, whatever the organism studied; row order is not kept.

Column: fgene-09-00336.nxml--Name
Caption: Table **1**  List mentioning the functions of E3 ligases and DUBs involved in cardiac hypertrophyMDM2MuRF1MuRF2MuRF3Atrogin-1TRIM32TRAF2TRAF3TRAF5TRAF6USP4USP18USP14CYLDA20
Genes (11): USP18, CYLD, TNFAIP3, MDM2, USP4, TRAF3, TRAF6, TRAF2, TRAF5, USP14, TRIM32
